Paper: PMC7987152
Source: Rummagene, which extracts columns of genes from supplementary tables. Genes are given as human symbols even where the study used another organism, and not in the table's order.

Column: pone.0248889.s010.xlsx-gse132771_total_lung-signature
Caption: (XLSX)  Click here for additional data file
Genes (340): POSTN, ARL6IP1, LUM, CFD, ALOX5AP, EMP2, SERPINA1, MT-ND3, HERPUD1, ADIRF, CD79A, THBS1, ARHGAP29, IL1R2, MCEMP1, FABP4, SCGB1A1, FAM43A, EFNA5, VWF, CA4, HMGB2, MARCKS, MT1A, CFAP276, NRP2, C1QB, BTNL9, CXCR4, PRDX4, LGALS1, RND3, FOLR2, WFS1, EGFL7, PROCR, FCN3, GZMB, CPA3, MYL9, SPRY1, GNG11, SCGB3A2, TGFBR2, CXCL17, CCL4, C1orf162, CCL3, FBP1, CTSC, TFPI, TM4SF1, TACC1, IL32, RGN, TSPAN4, KLRD1, CCL3L3, APOE, GYPC, PLPP1, KRT19, IGFBP5, SFTPC, SPMIP6, CEACAM6, C11orf96, AQP1, AREG, MS4A6A, CRISPLD2, SOX4, FBLN1, CD1C, F13A1, MTUS1, IGF1, FXYD6, MYCT1, RARRES2, LSP1, KLRB1, RGS16, C1QC, PAG1, VCAN, MT-CO3, GPM6A, LDLRAD4, FKBP11, GNLY, IRF7, H4C3, PROX1, MZB1, NCOR2, MARCO, SEMA3A, CCL5, COXFA4L3, IFNGR1, PDGFRB, GGT5, GCHFR, CNN3, MAF, COL3A1, SSR4, NDRG2, CLEC10A, ID1, NR2F2, NKG7, SEC11C, IFI27, TSPAN1, SMAD1, LST1, DCN, BGN, TUBB, HPGDS, IL6ST, NFIB, MT-CO1, MUC1, COL1A1, AKAP12, RGS2, TFF3, S1PR1, TSPAN7, LHFPL6, ARL4A, FOS, NNMT, MGST2, COTL1, ADH1B, PDPN, GPIHBP1, IGFBP7, CLU, MS4A7, LYZ, CAPS, RAMP2, TPM2, S100A2, PTX3, AIF1, NAPSA, S100B, IGFBP2, DSTN, HLA-DPA1, HLA-DRB5, CCL17, CSTB, S100A12, HLA-DQB1, CLDN5, VWA5A, TPM1, COL4A1, TBX1, LTB, COL1A2, ZFP36L2, CLEC14A, PLAC8, RAB11A, GATA2, SPP1, PDK4, COX4I2, PECAM1, SPTBN1, LGI4, XBP1, SELENOP, NR2F1, NOTCH3, CCND1, EFNA1, CD69, G0S2, TSC22D3, KANK3, KRT7, CCL18, FCN1, SNCG, DOCK5, TMEM190, SLPI, TAGLN, CCL13, ACKR1, MT-CYB, TPPP3, IL7R, CD36, IL33R, PGC, HIGD1B, VPS35L, PRXL2A, TPSAB1, PEAR1, CTSD, CD2, ACP5, TSPAN5, RSPH1, MT-CO2, MFGE8, CFAP144, FAM162B, PTPRB, IL1B, COXFA4L2, IL1RN, PTTG1, GPR183, HOPX, HLA-DPB1, RGS5, PLAUR, DES, CLEC4E, ACTG2, TUBA1B, GPX3, CD3D, HLA-DRB1, H2AZ1, SFTPA2, C1QA, BTG1, CD74, STMN1, APOLD1, ADD3, MT-ND4, PTGDS, MT-ND2, PDLIM1, DNASE1L3, PLD4, NAMPT, CD93, MT-ND1, CPE, HMGN2, ACTA2, SHC1, RGS1, SFTA2, SLC34A2, ANGPT2, APOD, FAM3C, CHN1, SFTPB, KRT18, GFUS, BIRC3, PPP1R2, CXCL8, AGER, TPSB2, FSCN1, DERL3, SFTPA1, VSIG4, TMEM100, MT-ND5, HLA-DRA, NHERF2, S100A8, PPP1R14B, SYPL1, AQP3, AGR3, CALD1, CAVIN2, MYC, CLIC3, EGFL6, SFTPD, C5AR1, RGS13, CD163, IFNG, CD52, CD151, EREG, PCLAF, JCHAIN, TACSTD2, HYAL2, MS4A2, KRT17, SCGB3A1, TM4SF18, MT-ATP6, EFEMP1, TINAGL1, TOP2A, PRSS23, MAP1B, CD83, CD68, LYVE1, COL4A2, HLA-DQA1, TIMP3, MT1M, PPFIBP1, CALCOCO2, CCL21, CIMIP1, FCER1A, SLCO2A1, EDNRB, CST3, MRC1, MMRN1, MT2A, PLVAP, PRF1, MYH11, CD9, S100A9, APOC1, EPAS1, APP, NR4A1, PPP1R14A

Column: pone.0248889.s010.xlsx-gse132771_lineage_sorted-signature
Caption: (XLSX)  Click here for additional data file
Genes (233): ADIRF, C7, COL6A3, SERPINF1, ADH1B, FABP4, MT-ND5, ALDH1A1, SCGB3A2, COXFA4L2, PIK3R1, MMP2, IRF1, TBX2, RARRES1, IFRD1, RRAD, UGDH, MYH10, SFTPB, LYZ, CD14, TBX3, FMO2, CCL11, SCN7A, APOC1, LUM, BPIFB1, IGFBP3, MSLN, COL3A1, BTG2, S100A10, SAA1, CNN1, AQP1, MFAP2, IER3, CPM, TPM2, TYROBP, GPM6B, NBL1, NAPSA, HOPX, CLDN5, ICAM1, C1QB, CCN2, CTSH, SPINT2, CCL21, SFTPD, MT-ND1, PDGFRA, SPON2, CD36, SFTPA1, LGI4, DES, MAOA, DKK3, THBS1, KRT7, GDF10, KRT18, ADM, IER2, MYL9, MYH11, IGFBP6, PRDX6, HSD11B1, LIMCH1, CKB, PMP22, KRT19, GSN, QSOX1, MT-ND4, IGFBP7, FCN3, CD74, MT-CYB, SNCG, NHERF2, SFRP4, CD82, TACSTD2, TAGLN, PTGDS, CYB5A, GPC3, SLC40A1, AGR3, VEGFD, WFDC2, CXCL14, COMP, SLC34A2, MAMDC2, COL8A1, IGF1, SFTPA2, G0S2, SCGB3A1, CHN1, AREG, SFTPC, RERGL, MT1X, GPX3, VCAN, FBLN1, MYLK, MT-CO3, EGFL6, HLA-DRB1, FAM162B, SLC1A5, ACTA2, FHL1, RNASE1, RGS16, SFTA2, PLA2G2A, PLPP3, RAMP1, CLU, CCBE1, POSTN, NEDD9, IFI27, SLPI, C1QA, CES1, CD52, COL1A2, TCF21, COX4I2, TIMP3, CCN1, RARRES2, MT-ATP6, A2M, JUN, BCHE, PTN, PLEKHH2, PLN, CCL19, ANGPT1, MT-CO2, HP, MARCKS, SERPINE1, TFPI2, MT-ND3, FOSB, PRG4, PRELP, ELF3, CYP4B1, MT-CO1, CEACAM6, CITED2, ITGA8, SPARC, MACF1, ALDH1A3, BGN, MT-ND2, KLF4, FXYD3, FIBIN, MT1M, WNT2, GLUL, HYAL2, ACTG2, SOCS3, HAS1, MT1A, APOD, CTHRC1, CAVIN2, LMCD1, SOD2, RGS5, CCL18, USP53, NFKBIZ, SAT1, TM4SF1, FGFR4, SLIT2, CCDC80, IGFBP2, RAMP2, TMEM106C, NKD2, LBH, RGN, COL4A2, INMT, SUN2, COL1A1, ASPN, GJA4, SFRP2, STEAP4, CD9, C3, SCGB1A1, CFD, FBLN5, MFAP5, MMP11, HLA-DPA1, SELENOP, AGER, INTS6, CA3, TCF7, RGCC, KRT8, HLA-DRA, AOC3, CTSK, PECAM1, VCAM1, HIGD1B

Column: pone.0248889.s010.xlsx-gse135893_total_lung-signature
Caption: (XLSX)  Click here for additional data file
Genes (320): APOE, PTGDS, HPGDS, HLA-DQA1, SNTN, LCN2, CTSW, SNCG, CIMAP3, SFRP2, ALOX5AP, MORN2, PIERCE1, APOC1, A2M, CD3D, FBP1, TFRC, DYNLRB2, TMEM100, H4C3, LYVE1, NKG7, AIF1, CCL2, CCDC78, CFP, DERL3, TPSD1, ACKR1, HLA-DRA, SFTPD, CTSB, JCHAIN, CTSE, CYBB, CFAP90, DYNLL1, CD83, SFTPA1, GCHFR, PLAUR, COL6A3, IL33R, TPM2, TYMS, COTL1, ROPN1L, MYH11, TREM2, C1QA, HPGD, SLC11A1, KRT19, NAMPT, EPAS1, RBP4, BGN, HOPX, SOD2, AREG, GNG11, CXCL3, DBI, VSIR, HLA-DQA2, ADH1B, IL1R2, ITLN1, IL1RN, CTSL, TUBA1B, CCL18, DEPP1, LAMP3, GZMA, LGALS7, MCEMP1, CCNO, TPSAB1, CD163, MUC5B, GNLY, CETN2, SFTA2, MSMB, SELENOP, LYZ, CALHM6, TACSTD2, CXCL8, TAGLN, MZB1, CCL14, OMG, UPK3B, COL1A2, HMGB2, CYB5A, PLVAP, TMEM190, TPPP3, CD3E, CHI3L1, SAA1, BPIFB1, CHIT1, GATA2, FGL2, RGS1, INHBA, CD79A, LTB, ECRG4, FKBP11, PRG4, S100A8, RGS2, RETN, SFTPB, PRDX5, CCL20, TIMP1, CCDC170, CLEC14A, RARRES1, CD74, TFF3, CIBAR2, CTSD, FCN1, VSIG4, AQP3, LAPTM5, CD69, SPP1, SLC34A2, TM4SF1, HLA-DPA1, APOBEC3A, MS4A7, PPP1R14A, ACTA2, DCN, FBLN1, OLR1, FCGR3A, CCDC146, SPARCL1, C1QB, MYL9, NAPSA, FABP3, HSPA1A, HLA-DRB1, FAM229B, MS4A6A, KIT, CAV1, COL1A1, IGFBP3, KRT15, MNDA, CFAP157, FCGR2B, CFAP276, CCL17, HYAL2, SLPI, STMN1, S100A2, PTTG1, CD68, FTL, CLDN5, CEACAM6, AGER, FCER1A, CORO1A, GSTA1, MMP7, GPNMB, MKI67, C7, GLUL, HERPUD1, EREG, MBIP, CXCL17, FABP4, IL32, CST7, MT1M, HLA-DQB1, COL3A1, UBE2C, ITM2C, CAPS, PIGR, SCGB3A2, VCAN, CIMAP1B, RRM2, CPA3, GRN, TPSB2, PDK4, MS4A1, THBS1, POSTN, IFI27, CSTA, SERPINB3, CFAP144, LUM, RSPH1, SSR4, FCN3, CLXN, S100A14, NUPR1, CXCL2, HBB, F13A1, CST3, CLEC10A, CXCR4, GSTA2, S100A12, IGFBP6, VWF, GPRC5A, CAVIN2, MS4A2, SFTPC, ADIRF, C3, KRT17, HOATZ, SCGB1A1, MMP19, TUBA1A, FN1, LST1, HMOX1, MORN5, SAA2, SPMIP6, GZMB, HP, LGALS7B, AGR3, TUBB, RAMP2, SMIM22, MARCO, MS4A8, SCGB3A1, KRT7, HLA-DPB1, TIMP3, SLC18A2, ACP5, MRC1, SFTPA2, HLA-DRB5, ZMYND10, RNASE1, CD24, LRRIQ1, CAPSL, IL1B, G0S2, MMRN1, HLA-DQB2, DNAH12, CALD1, CCL5, H2AZ1, TUBB4B, CCDC80, PPFIBP1, EEF1A1, AGR2, CD52, EMP1, EMP2, BPIFA1, SGK1, CD2, CIMIP1, CCL4, SERPINA1, C1QC, CDC20B, GZMH, TFPI, CA4, CFB, HMGN2, KRT5, PLA2G2A, TSPAN1, S100A9, PGC, COX4I2, CFD, S100B, CALCRL, PRF1, COXFA4L3, IGFBP7, LMO7, IL7R, GPR183, CLDN18, WFDC2, PRSS23, MGP, CCL21

Column: pone.0248889.s010.xlsx-gse136831_total_lung-signature
Caption: (XLSX)  Click here for additional data file
Genes (355): FNIP2, ITK, MMRN1, MT1M, KCNIP4, SLC22A23, PTGDS, SRGAP2C, ITGAX, IRF4, MSR1, PCSK1N, KRT19, TM4SF1, CCL5, TCF4, PRICKLE2, CD69, DCDC1, CNOT6L, CFAP299, TACC1, NCKAP5, SFRP2, SSBP2, EYA2, YES1, FCGBP, MECOM, TMEM232, EMCN, CTSW, FTO, LRRIQ1, CHGA, GNG2, PAG1, MCTP2, FCN3, ATP8B4, PPFIBP1, VWF, HLA-DPA1, BPIFB1, MYL9, JCHAIN, LST1, ENTPD1, DNAH9, ZNF385D, NKG7, KRT7, BIRC3, GALNT18, FBLN1, DCN, SYN3, THBS1, ABCA1, AGAP1, HDAC9, CD7, NCOR2, PTPRG, CTSL, NEDD4L, SFTPD, SYTL3, LTC4S, INPP4B, CRISPLD2, ITLN1, AGR3, SYNE2, SPARCL1, ARHGAP24, LIMCH1, PPP1R16B, SFTPA2, C1QC, WARS1, WFDC2, EPAS1, ASCL3, NAPSA, SRGAP2, FYN, EBF1, COL1A2, LSAMP, ZFPM2, ZEB1, APOC1, PIGR, CCL21, COL3A1, AGBL4, SPAG16, JARID2, CTSB, MAPK10, C1QA, ADAMTS9, MSMB, TXK, HLA-DRB1, RSPH1, KLRC1, SERPINB9, S100A9, GPRC5A, IFI27, TNFRSF13C, TFCP2L1, PDE1C, CAV1, S100B, SRGAP2B, HPGDS, RGS5, MACROD2, XCL1, ANK3, IL32, EMP2, SCGB3A1, MS4A1, SFTPB, CCDC80, GNLY, RBPMS, SLCO2A1, PLAUR, ZNF385B, SLC8A1, KIAA1217, COL4A1, G0S2, LCN2, FMN1, PKHD1L1, TXNDC5, XYLT1, S100A8, RGS1, SYNE1, POSTN, CD1C, AREG, COL4A2, SEC11C, CDH20, KRT17, CDHR3, S100A12, FHIP1A, TNFRSF18, GNG11, CDH1, DNAH7, SKAP1, HLA-DQB1, SLC24A3, TSHZ2, HLA-DQA2, PAPSS2, SSR4, GPNMB, CLEC10A, IFITM2, CERS6, PARP8, KRT18, PLPP1, MAST4, HLA-DQA1, PIK3R3, SDS, DOCK4, PCDH9, SDC2, NAMPT, CLDN5, RALYL, TFF3, HLA-DRB5, ADAM28, EREG, SYT1, SFTPC, TNFRSF4, ANK2, KRT8, FCN1, CFD, ST3GAL6, CAPS, MMP19, MGP, RUNX2, USP54, SFTA2, LTB, KLRD1, CARD11, CCL14, SLPI, LAMP3, ENOX1, ACKR1, ELF3, TACC2, CFAP54, GPR183, CLU, TPSB2, DNAH11, BACH2, KLRB1, MTSS1, IL1R2, AGER, RALA, MMP7, HIF1A, IGFBP7, DNAH12, PLA2G2A, C1QB, PTPRK, IGFBP6, LYN, HYDIN, SFTPA1, INHBA, CPA3, IL7R, ST6GAL1, MT1E, AXL, STAP1, RBFOX1, XCL2, RNASE1, TOX, APOE, ALDH1A3, PTPRT, BATF, CCL4, CD24, PALLD, CXCL8, PBX4, PRF1, AFF3, RNLS, SDK1, RNF19A, SIPA1L3, SPP1, CD1A, NR4A3, LUM, APOD, KLRC4-KLRK1, ATP10A, PLCG2, PID1, GFPT2, CYP2B6, CLNK, GK, HP, NFIB, PTPRS, SLC16A10, ADGRL2, GZMB, SPTBN1, NKAIN2, CD247, CCL22, LGMN, GLIS3, SAA1, LAMA2, LDB2, SEL1L3, COXFA4L3, FABP4, HLA-DQB2, DEPP1, IL33R, ANKRD28, RP1, C3, MAGI1, NEBL, TPSAB1, PKIB, PTPRB, MYH11, HLA-DPB1, MZB1, SMAP2, CD74, COL6A3, RHEX, TPM2, CCL17, SCGB1A1, CALD1, RFX3, PACRG, H4C3, NRG1, A2M, AKAP12, NTM, RNF144B, TMC5, IL2RA, BANK1, CLIC4, FCER1A, WWTR1, CRYBG1, CSF2RA, PDE4D, GNG7, ATF7IP2, FCHSD2, KIT, STMN1, HLA-DRA, S100A2, SCGB3A2, STK33, WDFY4, CCL2, KALRN, CXCL2, GDF15, NFIA, TPPP3, KRT15, CST3, GRP, NIBAN1, COL1A1, VCAN, PRKG1, ADAM12, PARD3
